Paper: PMC9644155
Source: Rummagene, which extracts columns of genes from supplementary tables. Genes are given as human symbols even where the study used another organism, and not in the table's order.

Column: Data_Sheet_2.xlsx-H3K9me2-Gname
Caption: Click here for additional data file
Genes (139): ACTR5 AGBL3 AHRR AKT3 ALCAM APPL2 ART1 ATP2A2 BAG5 BAGE C4B CACNA1I CD46 CDH10 CDH20 CDH26 CDHR2 CILP2 CKAP5 CLXN CRADD CRNN CST3 CST7 CST8 CTSA DDX17 DEFB115 DIS3L DNER DNM1L DOCK1 DPH1 DSG2 DUS2 ELF2 EPC2 ETF1 F3 FADS2 FAIM2 FERMT1 FGL1 FOXA2 FOXG1 FURIN GPHN GPR155 GPX6 GRIK1 GRIK4 GRSF1 H2BC11 HLA-E HNRNPC ICA1 IDE KCNB1 KIAA0825 KIAA1671 KLK13 LCAT LCORL LGR6 LIG4 LIPJ LPIN3 LRFN3 LRP2 LSM1 MAP2K5 MAPK10 MAPK3 MAU2 MAVS MDC1 MFF MIB1 MPC2 MRPS14 MUC2 MYT1 NANP NCAM1 NCAM2 NCAN NCK1 NRGN NUP43 OR2B3 OXT PAN3 PARN PDXDC1 PELI2 PELO PHACTR3 PLCL1 PLTP PPP4R3A PRIM2 PRIMA1 PRRC2A PTPRN2 RAI1 RENBP RGS19 RHOU ROMO1 RRAS SCAI SCEL SERF1B SGK2 SIRPD SMN1 SNX8 SPINT4 SRBD1 TBC1D15 TLE1 TOGARAM1 TTC34 TTN USP15 USP17L2 VRK2 XPR1 ZDHHC17 ZNF10 ZNF19 ZNF233 ZNF345 ZNF429 ZNF431 ZNF568 ZNF569 ZNF570 ZNF571

Column: fpsyt-13-1006109.nxml--Gene
Caption: diffReps on the ten regions chosen to be analyzed using qPCR is reported in **Table 2**  DiffReps outputIncreased H3K9me2 promoter occupation in SCZ compared to NPCGPHNCDHR2GPX6OXTFURINNRGNDecreased H3K9me2 promoter occupation in SCZ compared to NPCAKT3CDH20LIPJC4B
Genes (10): AKT3 C4B CDH20 CDHR2 FURIN GPHN GPX6 LIPJ NRGN OXT
